Paper: PMC8997946
Gene lists read by software from the paper's tables and supplementary files (Rummagene). Names were converted to human gene symbols, whatever the organism studied; row order is not kept.

Column: cells-11-01134.nxml--Recombinant_Proteins
Caption: phosphoribosyl transferase and the specific primers from TaqMan® Gene Expression Assays are listed in **Table 1**  Oligonucleotides used for qPCR analysisHPRTC5aR1C5CD59PRLPRLRCatDMMP-13
Genes (6): C5, CD59, PRL, HPRT1, MMP13, PRLR
